Paper: PMC11292759
Gene lists read by software from the paper's tables and supplementary files (Rummagene). Names were converted to human gene symbols, whatever the organism studied; row order is not kept.

Column: JAH3-13-e034764-s001.pdf-3-lncRNA_target_mRNA; JAH3-13-e034764-s001.pdf-5-NAMPT
Genes (5): PCBP1, NAMPT, FTH1, ACAD11, PINK1
